Paper: PMC7593646
Gene lists read by software from the paper's tables and supplementary files (Rummagene). Names were converted to human gene symbols, whatever the organism studied; row order is not kept.

Column: Table_2.xlsx-miRNA-mRNA-mRNA
Caption: was constructed using Cytoscape 3.5.1, which contained 81 DElncRNAs, 9 DEmiRNAs and 197 DEmRNAs (**Supplementary Table S2**)  Interactions of the ceRNA network in KIRC  Click here for additional data file
Genes (196): FAM81A, GALNT3, REEP6, BTG2, SLC18A2, UGT1A10, C6orf141, MASP1, DLGAP2, GPR19, LCP2, PTPRQ, STMN2, COL9A2, PCDH17, PCDH8, CEP55, SLITRK3, TRIM9, ETNPPL, SORD, TCF24, PSAT1, SEMA6D, SLC5A7, PGF, UGT1A4, ADAMTS19, SIM1, CTHRC1, HLA-DPB1, IL9R, IGSF5, SIT1, CCL20, PAQR9, GRHL2, LRRTM4, FASLG, SLC9A2, KIAA1549L, KRABD3, SCG2, GABRA2, NKD1, DLL4, LMO3, CAV1, LPA, ERMP1, GALP, PIWIL3, SLC17A2, ASPNAT, ST8SIA4, HPSE2, HOXD13, KIAA0408, SLC30A10, ALX1, PLCL1, RBP2, HK2, PRELID2, CCN5, STXBP5L, EYA4, SCN2B, KLHL14, DMRT1, GPM6B, COL4A4, CDH9, CD2, CST9, TDO2, LY9, AP1M2, TFAP2A, HS6ST2, KIF5A, TYRP1, CNTN1, RFX6, KIF18B, DACH1, TRPM8, SLC16A3, SIX4, DLX3, HJURP, CLDN16, ITK, NDNF, DTL, CD36, SLITRK5, SLC12A3, OCLN, OR2A4, SLC1A3, SGCZ, CLIC5, TNFSF11, CGN, SLC16A1, NPIPB5, EPO, SLC7A14, LIMD2, ADAMTS10, SERPINB13, GBP5, SLC26A4, PF4V1, RPS6KA6, UGT1A5, NPIPB3, CDCA2, BARX2, TAC1, PCSK6, GJC1, PMP2, SPI1, UGT1A3, MYOZ2, OVOL2, LAMA4, NTRK2, ANGPTL1, CD200R1, CDCA7, FBXO41, PCDH9, SOX11, PAPPA, PCDHA12, OR2H1, SIM2, BMP6, SPTSSB, SLC22A13, NPHS1, FGF1, SORCS1, PDGFRA, RDH12, ATP1A1, DCSTAMP, GLDN, LRP1B, KIAA1210, ENTPD3, PADI2, VSIG8, VIM, EDDM3A, UGT1A1, PCK1, AIF1L, HAPLN1, IL11, FAM171A1, CPB2, ZNF98, PLEK, TGFBI, COL23A1, LRIT3, ABAT, TRIB3, GMNC, KCNK10, REDIC1, LHX2, KLHL6, DLX5, TFAP2C, AICDA, EPGN, CLDN8, SLC2A12, TFCP2L1, RAB33A, MSR1, SCN1A, ADCY2, BTN3A2, IGSF11, OR51E2, OLFM3, SCD, NEK6, ZIC3, SCN7A

Column: fgene-11-540094.nxml--Symbol
Caption: down-regulated miRNAs; Table 2, and 2321 DEmRNAs (1557 up-regulated mRNAs and 764 down-regulated mRNAs; **Table 3**)  Top 30 DEmRNAs between tumor and normal tissues in KIRCSIM2MFSD4AACPPLINC00675GPC5KCNJ10ELF5ADGRF3DDNMYLK3ATP1A1CALB1HSPA2IRX2ENPP6SLC12A1MTURNSLC4A11TRPV6FGF1GSTM3HS6ST2DUSP9CLDN16UNCXC14orf37ATP12AWNK4EGFHS6ST1
Genes (30): SLC60A1, ENPP6, SLC4A11, KCNJ10, GSTM3, ATP12A, UNCX, ELF5, DUSP9, MYLK3, HSPA2, HS6ST1, HS6ST2, ADGRF3, CALB1, GPC5, IRX2, SIM2, CLDN16, FGF1, ATP1A1, SLC12A1, EGF, ARMH4, WNK4, DDN, ACP3, MTURN, TRPV6, TMEM238L

Column: Table_1.xlsx-DEmRNA-Symbol
Caption: showed their distributions (Figure 1). All of DElncRNAs, DEmiRNAs, and DEmRNAs were list in **Supplementary Table S1**  All of DELncRNAs, DEmiRNA, DEmRNAs between tumor and normal tissue in KIRC  Click here for additional data file
Genes (2265): CLDN10, SCG3, AQP9, TAFA4, SACK1E, FERMT3, FAM9A, ABCC3, RPRM, SFTPA1, LAMA4, PSMB9, CPA4, GLRA1, MTURN, GABRG2, POU4F1, CASP5, NOS1AP, KLRC2, TSPAN32, CDT1, CERS1, SCGB2A1, LTB4R, CCDC194, CDH19, SERPINA4, BARX1, FBXO39, NT5DC3, AFP, CIBAR2, TPBGL, COL5A3, COL1A1, DLX4, NCCRP1, NLRP5, TNFSF9, S100A14, TDO2, SOX11, TEX13B, SSX5, AVPR2, PRSS48, KLRD1, DLX1, MEF2B, GUCA2B, CHST6, GPR84, FCGR2B, DLK1, GRM4, IDO1, NANOS2, PLD4, LGALS12, CLDN19, SSX3, MAP3K15, CALB1, HLA-DQB1, KLK13, CA6, RPTN, ENPP6, CCDC185, C1orf87, OVOL2, KIF18B, NUAK2, WSCD2, CXCL10, CATSPERD, GOLGA6B, GAL3ST4, H4C11, C3orf22, LST1, TMEM238L, ABLIM3, TINCR, NKAIN1, FMR1NB, RAB7B, PTPRN, CRISP2, CRNN, HRH2, LHX1, ZBP1, SPMIP5, ABCB11, C4orf50, AMER3, PSG1, TEX19, MELK, DDX25, KLRK1, ZDHHC22, UBD, COL23A1, FEZF2, RUMY3, SLC22A16, ATP2B2, EPYC, IRS4, PSG3, NME8, FYB2, TGM5, KLHL6, TNNT3, OTOF, UBE2C, IFI30, IRX1, LBP, ITIH3, MKI67, CACNA2D3, GOLGA6L2, SLAMF8, TPRG1, ACP3, TMEM145, DMRTC2, PADI1, CA1, H2AC17, RGS20, MAGEB2, GABRA2, C7, REDIC1, CDON, SLFNL1, H4C3, SORD, GLDC, SLC34A3, CCNI2, BCL2A1, GPM6B, CCND1, GBP2, PAK6, CNTN5, SCN1A, DLX5, CD96, DCST1, CYP2J2, S1PR5, LILRA4, FGF1, RDH12, SSX1, TBC1D3B, GOLGA8B, NCAPG, ANXA2R, GZMM, AJM1, ADAM8, SIGLEC9, GABRD, BMPR1B, SCN1B, ARMH4, PILRB, CYP2A13, STC2, CLEC2B, RBPJL, KIF21B, TTC36, HSPA2, NMB, TNFSF14, MUC16, HLA-DOB, DPEP3, AMPH, GGT6, MUC5B, SPAG4, ISX, SFTPB, OR51E1, SULT1A3, NTNG1, PRG2, CASP14, CHRNA6, FCHO1, SYT1, CCDC88B, CD68, HSD3B7, ADH6, CCL25, UTS2R, CXCR6, BPIFB1, SACK1B, MLN, MYOZ2, SH2D2A, TGFBI, ZAN, PNLIP, KIR3DL2, COX4I2, ASS1, KRT84, GZMB, CST9, RSPO4, ZNF728, DIO1, DDI1, EFHD1, RASD2, MYBPH, TRIM73, SOHLH1, PYCARD, SPTB, MCEMP1, DSPP, MYH15, GREM1, SAMD3, BECN2, KRT36, MEP1A, MGARP, HAVCR1, ZNF716, ANO4, ARHGAP30, IL19, SOX21, GSDMC, KCNA4, VGLL1, MS4A7, TACSTD2, ATP1A1, GPR82, UGT1A10, ITK, PHF21B, FAM222A, CD7, TRIB3, LYPD4, MAGEA12, QRFPR, TNFRSF9, C3orf85, ISG20, ACKR3, VEGFA, COL4A5, IFNG, BAAT, CRYAA, TLX1, KIR2DL4, ZNF705G, ATG9B, C8B, FCGR1A, PAQR9, TSPY2, AKR1B15, HPCAL4, CORO1A, LCN1, C8A, SERPINA5, BSND, IL10RA, SLC22A13, KPNA7, PODNL1, FABP1, PARVG, KCNT1, RAG2, IGFBP1, IL37, SPTSSB, ANGPTL4, MYO3A, KLHL14, GPC3, FGG, ADAMTS10, EME1, TM4SF19, S100G, CHP2, ZNF831, CNPY1, OR2H1, SPINK5, DMP1, IKZF3, KCNK13, RNF212B, SLC5A7, TERT, LRRC52, C1QL1, CHSY3, TNFAIP6, NUF2, HOXB13, SHBG, CEP55, BMP6, ANKRD34B, APELA, CHGB, CYP7A1, HORMAD1, GP9, ENO2, SPEM2, HHLA2, SULT4A1, TMEM74B, RASL10A, PNPLA1, RNASE2, ASPM, SERPINE1, TYRO3, ANKRD63, DLL4, DEFB118, TUBB2B, PSAT1, LAT, OTOA, TFAP2D, DNER, INSRR, SLCO1B1, MYF6, GMNC, ALDOC, CD180, PTHLH, PRAC2, SERTM2, TMEM255A, SAA4, MCCD1, CXCL9, TMIGD3, H3C7, JAK3, CCL4, NFKBID, HAPLN3, CAPZA3, ICOS, KASH5, TBX15, NPAP1, DCN, SIGLEC8, KIR2DL3, SLC12A5, MTNR1A, SLC7A8, HMGA2, DUSP26, HMX2, BTK, ATP4B, CD3D, DDIT4, EPO, MYLK3, PLEKHG4, SCGB3A2, OR52N4, MOGAT3, CATSPER1, CYP2A6, PNMA2, ZNF683, APOA4, KCNE3, ALDH6A1, TSHR, PSG8, ASF1B, PCK2, CYP1A1, NCF4, FOXA3, SLC7A3, SLC16A6, PLEKHD1, RTL1, RIMBP3C, PLEKHN1, TMPRSS11A, DTHD1, NPIPB3, SLC5A11, BPI, GPR25, HAPLN1, PREX2, PPP1R3G, HTR2C, EFNA3, PRODH2, TMPRSS6, FOXL2NB, C11orf86, ARRDC5, HLA-DQB2, PCSK2, H4C6, SPC24, FAM78A, SIM2, TFCP2L1, SAA1, HPSE2, KLHL1, MCHR1, CARD14, TFAP2B, SLITRK3, PRR15, TMEM45B, PLAAT2, GCKR, RGSL1, C22orf42, CD80, WNT10B, LRP1B, DMRT1, LINGO2, GABRP, E2F8, WNT7B, WNT8B, MT1G, KCNV2, SLC5A2, H3C10, DOK3, LGSN, MT1HL1, TYMS, FGD2, SLAMF6, PRKAR2B, PTX4, SIGLEC7, ERMP1, LYZL1, CACNA1B, MATK, TNNI2, SLC22A8, C19orf33, ERBB4, CXCL13, DAPL1, PDILT, GOLGA8A, DPEP2, CLDN14, WAS, CSAG1, KIR3DL1, DCAF8L2, PITX1, RXFP4, DLX6, APOA2, CD5L, CLUL1, HOXB8, POU5F1, F2RL3, SYT5, MSH4, SNAP25, LIM2, PRSS35, GRM1, SRARP, WNT1, CYP21A2, FABP7, FGB, PSG9, CTXND1, LCT, GCG, HK3, GADL1, BIRC3, CTNNA2, MUC6, HSF4, SLC26A4, OSCAR, THEMIS, KCNN1, EFCAB3, ERICH4, GAS2L3, H2AC4, ARHGAP9, DPYSL4, NUTM1, TAC1, SLC30A8, TMIGD2, GTSF1L, TPPP2, CD70, NPY5R, MS4A15, ADAMTS14, ACTL8, FIBCD1, H4C2, KHDRBS2, GPC5, CSRP3, SCGN, CHRNG, HLA-DQA2, POU3F4, ITLN1, ACAN, SMIM23, SEZ6L, SELPLG, H2BC3, KIF5A, E2F1, PADI2, SAA2-SAA4, SERPINA9, HS3ST2, PRLHR, CHL1, ABCA13, CDC25C, PTGER1, ARHGAP33, TNNI3, CBLN1, TMC8, OBP2A, SLC7A13, PLEKHG4B, LHX8, TLR8, PIK3C2G, WDR97, LYZ, TSPAN8, CHRND, HTR3D, PADI6, NMU, PIP, NRK, SLC22A6, DLX3, CCR6, STRA6, H2AC16, TRIML2, PLIN2, DDB2, GUCY2F, GSTA3, PRRG2, HES5, HJV, TYMP, PAGE1, DACH2, PAEP, CD5, NMRK2, LZTS1, IGLL1, AADAC, SLC16A1, REG1B, TYROBP, RAB25, EN1, TMPRSS2, CACNA1S, F2, PGF, NPIPB4, PKHD1L1, TBX21, SLITRK5, SKA3, KCNJ13, APOC2, MUC12, CLSTN2, GDF6, CDH9, NKX2-5, FRG2C, AURKB, CLIC5, CRTAM, SOX1, MAP6, DNASE1L3, HTR6, MS4A14, PRDM7, OLFM4, TEX11, PARP15, CGNL1, LRRC2, SPI1, RASL11B, IL2, CCSER1, GPR141, ENTPD3, UHRF1, CXCR4, FGF9, WT1, HSPB8, TENT5B, AQP5, APOA5, TRPV5, PM20D1, PSORS1C1, ZNF705A, PLEKHB1, KIAA0408, MYH13, SLC5A5, GPR19, LILRA6, FLRT1, DERL3, FCRL3, MRGPRF, ACKR2, TMEM45A, S100Z, TMEM213, FUT3, AIM2, DNASE1, ADAMTS7, CAV2, VWA3B, ENTHD1, PCDH17, HS6ST1, DIRAS2, GRIK2, SLC2A7, RBP3, PPFIA4, NDNF, H2BC17, AGER, CASZ1, ELOVL2, CDHR4, PLPPR5, ARRDC2, MYBL2, KRABD3, SLC36A2, H2BC14, SLC17A2, CIROZ, NKG7, LILRB1, RFX6, TEX101, LRRC25, CDCA2, RUNX3, FABP6, ANKRD62, PTCRA, LMX1B, PCDH9, TREM2, AQP2, ADGRA1, TESPA1, SUCNR1, CBLN2, GUCA1C, PLA2G7, SPTBN2, ANGPT2, CFHR5, GRIK3, SIGLEC10, UCN, MILR1, GRIK1, PTH1R, NLRP8, PIF1, ATP6V0A4, LPCAT1, HOXC12, ANTXRL, IL36B, ROS1, IL11, TF, MAGEC3, ATP12A, TREM1, RPA4, IGSF11, GALP, PIMREG, MMP13, GPR31, COL11A1, MS4A6E, SMIM5, SLC4A8, ARSH, ADAM11, PSKH2, LRRTM4, SAA2, CHIT1, VASH1, ELF5, MAN1C1, NTSR2, TAS2R30, MMP12, KCTD19, BDNF, PRL, SH3GL3, ADCY2, EXOC3L4, AANAT, GZMK, RSPO1, NEUROD4, KLK2, SPATA3, FAM181B, VAV1, PTH, E2F2, SPDEF, POLQ, CAVIN3, CD244, KLRC3, MOGAT2, PTGER3, DRD4, PF4V1, CAPN12, MMP25, FAM151A, CSF3R, MLIP, PLXDC1, PROP1, CFAP96, SPIC, TBX20, GBP5, ALDH3B2, CRHBP, CHRNA1, OMG, PRR15L, OR11A1, HTRA4, RBFOX1, OLIG2, EYA4, FGFBP1, TMEM92, ADM, HOXB9, PPP1R1A, H2AC12, SLA2, MYH7, L1CAM, ERVMER34-1, SVOPL, RGS5, PABPC1L, CLDN8, SLC9A4, CEL, EDDM3A, KLK4, SASH3, SPANXB1, PLCL1, CASR, TENM1, LRIT3, TCEAL6, HAL, SCNN1B, MAGEA10, KLRF2, SLC34A1, FOXC1, CCDC181, CST1, KIAA1549L, CHGA, HTR3E, NR0B2, ENPP3, SLC2A1, IGLON5, UBAP1L, CLEC12A, IRX4, STMN3, FFAR4, ETV3L, HLA-G, MPP7, ESM1, SPINK6, LY6G5B, H3C11, DDX53, SALL3, ARG1, BEST2, PRKCG, SLC37A2, FAM3B, LYPD6, GABRA4, TREML4, ADSS1, UNCX, LOXL2, MMP11, PKD2L1, SLC4A11, SAG, UGT2A1, B4GALNT1, PAH, PIWIL3, TRPM2, SLC30A2, APOBEC3G, MARVELD2, RIN1, ITGAL, CD84, SLC9A3, PAGE2, CLEC2D, NFAM1, SUSD4, DAZ1, TROAP, CYP3A5, CLEC7A, GPR174, LPAR5, C4BPA, MRO, FOXN1, ARC, IGSF6, CDH3, CLEC18A, KRT73, CFAP74, NPFFR1, PCK1, FAM217A, EMX1, KNG1, PIK3R6, TMEM233, OR5C1, FMO5, SYNE4, SORCS3, TMEM207, COL26A1, AQP3, PDGFRA, JSRP1, TMPRSS11E, CYP26A1, GPRIN1, UGT2B15, NAP1L2, AGR3, ATP2A1, TMPRSS4, NDST3, SLC4A1, DNASE2B, ANKK1, HMOX1, FBXO2, VSIG8, C6orf141, LOX, BATF, CWH43, HLA-DPB1, SLC11A1, PLCB2, ARHGEF39, E2F7, EOMES, AGBL1, IYD, KCNJ1, MECOM, CRB2, FOXB1, DUSP9, SPACA3, BARX2, TTC24, AZU1, CATSPERQ, NPIPB5, LRRC74B, TDRD5, GAS1, FRG2, C8orf74, NEBL, DCXR, CGREF1, CENPM, SCN2B, PMP2, NKX6-1, MAP4K1, CD8A, PGGHG, PTPRQ, ANGPTL1, RFX8, IL26, TRIM74, ADAMTS20, UGT2B10, ASCL1, KSR2, ADAM29, CCL11, PASD1, PI16, AQP10, RIMKLA, PAPPA2, PLXNA4, HELT, PLK2, PTPRO, CNKSR1, DCLK1, SLC16A3, SERPIND1, ADAMTS4, ADGRV1, PCDH15, B4GALNT2, EIF4EBP1, C19orf67, SULT1C3, CADM3, GAL3ST3, FAM171A1, CCL5, LILRB2, MAGEB17, CKM, LILRB3, IGFBP3, MELTF, WDR49, CDHR1, ZNF469, DLX2, ALDH4A1, CDKN2A, GABRG3, KCNK17, PTTG1, HPX, PDE1A, F11, TMEM91, SPRR2A, SYN2, PDCD1, ISL2, PPP2R2B, DNMT3L, SPMAP2, VTCN1, MAL, SPDYC, COXFA4L2, ASIC3, VSTM2A, NKD1, NPY4R2, ADH1B, OR2A4, AKAP4, FIMP1, RIMBP2, KRT34, GRHL2, APOBEC3D, SEMA6D, TPSG1, GAGE1, A3GALT2, AVPR1B, MEIOSIN, VSX1, GPAT3, SIX4, FOXD3, CPA1, OR2AT4, ITIH1, KIF4A, TIFAB, CCDC177, NPIPB12, MT3, PRSS53, SAP25, SLC17A9, ODAM, PSORS1C2, PYHIN1, NXPH4, IL4I1, LDHD, MUC3A, CXCR3, PROX1, KRT33A, TJP3, IGSF5, MZB1, MRLN, PRF1, HLA-F, PRTN3, LAIR1, B4GALNT4, TSPAN16, PAPPA, MSMB, NPIPB13, AMH, MLC1, WFDC13, PRSS37, ALOX5, PYGL, ANGPTL8, TMEM61, NEXMIF, MNX1, SLC25A47, P4HA3, GPR42, DLK2, COL5A1, CDK5R2, H3C3, NOG, CPNE7, SULT2A1, RDH8, CRLF2, TRPM8, USP44, ASPDH, PCDH8, KRT77, FOXM1, HCRTR2, SLC52A3, IL9R, CLEC4M, IKZF1, SCG2, FDCSP, NPIPA3, NLRC5, CDCA7, MASP1, GNGT1, CYP2A7, OLFML2B, OTOG, MMP26, ITGAD, ASPHD1, SLFN12L, SCN10A, ITPKA, ZAP70, SH2D5, PPP1R1B, EHD2, H4C13, CD200R1, THEMIS2, CLEC12B, PDCL2, H3C12, PMCH, FSTL4, SOWAHA, APOBEC3H, CACNG6, ONECUT3, CD1A, SLFN14, HLA-DQA1, LIPI, HSPA6, ACOT6, IL17REL, SST, INSM2, CD8B, CATSPER4, GRIA4, H2AC21, CARMIL2, ATG16L2, SLC18A2, NPHS1, NKX6-2, CT45A1, SLCO1A2, KLK6, C11orf16, PGA5, ANKRD2, C16orf89, PLA2G4F, ECRG4, KLK3, PRAM1, BATF3, GIMD1, LHX3, PNMT, IL12RB2, RBP2, LBX2, PLA2G2D, STRA8, DOCK2, COL4A4, CR2, C20orf141, CA9, TREML1, H4C5, ADGRF3, ABCC12, COL21A1, LGALS4, MPPED2, DNAH11, C1QL4, TTPA, C5orf58, SLC18A3, C20orf204, ORM1, BLID, KLRG2, PTPN22, FAM163A, H2AC13, DAO, ATP1A3, MSR1, DCST2, UGT1A1, DRC11L, ACOT12, NEUROD2, FER1L6, PLPPR1, NKX6-3, NUDT10, TPD52L3, EPS8L3, CD300C, KRT17, CRX, TRAT1, TYRP1, DOC2A, INHA, KRT20, PLA2G5, SHOX2, LAG3, TMEM52B, MBOAT4, C1orf162, CD300A, LOC102723475, LAT2, KLK15, SLCO1B3, EPB41L4B, DEF6, BSPRY, SIGLEC1, SLC14A1, CABP5, TREH, HMGCS2, TIGIT, SSC4D, PPP1R14D, FAM193B, OR10Q1, FOXG1, FCRL5, IL33R, TOX3, FGL1, RBBP8NL, EFCAB8, TAS2R13, TLR7, PCARE, SCNN1G, MYOD1, CCDC154, NNMT, SERPINC1, SPATA16, TCEAL2, FATE1, AKAP3, SCN2A, GPR15, SLC60A1, PIK3R5, KIAA0319, PKMYT1, DMRT3, TAT, BUB1, TMPRSS11D, TRIM72, IGF2BP3, EPCIP, RAP1GAP, TRIM9, CALML6, INHBE, PIEZO2, TACR3, HPD, SCN7A, NT5C1A, TIPE2, ABCA4, NKX2-8, SERPINA12, CDH23, CNTN1, HS6ST2, F9, CTLA4, OR1K1, BGLAP, FBXO41, ALPG, CCR5, PAGE5, REEP6, CIMAP1A, PGA4, IRX2, HES4, PTPRH, KDF1, AGBL4, CNMD, NR2E1, BIRC7, CDSN, LRRC14B, CACNA1F, NUSAP1, C13orf42, SCNN1A, CENPA, ADAM2, ADGRE1, PRR35, SAGE1, HOXB6, ZIC5, ASIC4, MGAM2, APOL1, GATA5, PHYHD1, NPIPB11, TMPRSS15, GFI1, CCNA2, CCR8, LPA, GPR150, ETNPPL, UPP2, LHFPL2, KISS1R, MAL2, MYO1F, OVOL1, NPTX2, CTSE, TMEM178A, UGT1A3, RTBDN, RPS6KA6, SMIM43, NCKAP1L, SLC22A7, ST6GAL1, RASSF10, FAM81A, AGTR2, COL8A1, TRPA1, LIN28A, CFHR2, TNFRSF14, LHX9, XKR3, CDC6, ANKLE1, PLEK, PNCK, CDK3, RASAL3, IL2RA, SLN, TNNC1, STRIT1, PSTPIP1, AIPL1, SCD, SMC1B, CCL4L2, CAPSL, TPX2, UPK1A, TBC1D26, PSG2, APLN, OPN4, DCAF4L2, CLCNKA, HBE1, CYP2F1, ESRRB, HK2, CTSW, C3, MUC22, HOMER1, DEPP1, MMP17, GDF3, CPNE4, RNF113B, KRT6C, CBLN4, LSAMP, MCM10, GP6, PAGE2B, FOXB2, OLFML2A, EPN3, GNLY, ITGAM, CREB3L3, ITGAX, LGALS9, DOK7, RDM1, NHLH1, KRT82, SHISA3, CDH7, LRTM1, TMSB10, ARMC12, SHISA2, CAV1, PCDHB1, CYGB, PGLYRP2, GABRE, SIT1, IGSF10, HP, HILPDA, PRRT2, PLA2G4D, H2BC9, TMEM72, ZNF804B, DSG3, DNAJC5B, MYO1A, MAB21L4, TNNT2, IGFL2, SLC16A8, P2RX3, STMN2, MS4A6A, DMBX1, SEMG2, SPATA31G1, UMODL1, FGA, MSC, UMOD, CTXN3, KREMEN2, SERPINB13, LRRC71, RAET1L, RANBP3L, MT1F, CCDC160, KIRREL2, GGACT, AMELX, SMIM9, STXBP5L, ANLN, SLC4A9, GNRH1, FPR3, KCNQ2, MUCL1, MSLN, MDFIC2, POU2F3, CDC45, MYMK, NR0B1, MUC17, LMNTD2, CIB4, ZP2, RAB33A, SPTA1, CACNG2, ADAMTS16, CREG2, SERPINA7, COL9A2, ABCB4, TEX15, MTCP1, SEZ6L2, CADM2, TMPRSS11F, CD72, TNFRSF18, GZMH, CD300LF, LAD1, PPP2R2C, SOSTDC1, RAB42, CHRNA4, IFNK, AGAP2, PROZ, DTL, CD177, FAM169A, SLC10A6, KRT32, CPNE6, TBPL2, ZIC2, MAPK4, NPY2R, UGT2B4, AOAH, CLDN16, SIM1, CYP2B6, NCF1, H3C2, SOST, KRT6B, ARHGAP22, NYAP1, CD86, CFTR, SMTNL1, FFAR3, MT1H, NETO2, FRMD7, FBLN7, FAM9C, PLK1, ANKRD33, ABCA12, SLC12A3, PADI3, APBB1IP, SLC2A3, HOXD13, CPB1, MIOX, G6PC1, CELA1, OCLN, H1-5, KCNK3, HAMP, EHF, TSPYL6, IL2RB, TNNT1, VWF, CORO6, SEMA5B, OR51E2, CARD11, MYO1G, PRR7, SFXN2, NPHS2, SEC14L3, CYFIP2, PLEKHG7, PRG3, TCN1, FBP1, SLC9A2, TCF21, CHI3L2, CD27, ACSF2, ADAM7, RGS6, SCART1, KCNJ10, STAMBPL1, NLRP13, ANK2, TUBAL3, RAB3B, OXGR1, PAX9, NEIL3, KRT72, CALML3, EBF2, DTX1, ZP1, SIX1, PSG6, GJA8, LRIT2, NEK6, CPLX2, RDH16, VIP, SYNGR4, SLC15A2, MFSD6L, NKX2-3, MICALL2, FGF10, KCNB2, LAIR2, GCGR, IFITM5, CNTNAP4, PTGDR, ZIC3, TFR2, RRM2, ANKRD30BL, SPRR1A, TCIM, HSD11B2, OTOGL, LGI4, SLC13A3, NELL1, H4C1, C1orf226, CST2, THBS4, TAS2R46, CCN5, KLRC4, BIN2, APOL5, ABCB5, CGB7, GALNTL5, DLGAP5, TBC1D3D, XCL1, MMP16, UGT1A4, IQGAP3, COL5A2, BTBD16, ADH1C, PRDM1, C2, DCLK3, CRYGS, PATL2, SKA1, PLAC8L1, GATA3, CER1, XPNPEP2, UGT2B17, SLAMF9, RNF175, PCDHA12, PRSS57, MROH2A, P2RX2, CIMAP1B, C1QTNF6, ARX, PEG3, COL4A6, RNF223, NHLRC4, SP9, CA10, SLAMF7, DNAJB13, SH3GL2, ZNF395, KIR2DL1, CYS1, PRR30, FGF21, LAPTM5, TFAP2C, AKR1D1, GOLGA6L7, SPINK13, PRELID2, NLRP7, FOXJ1, HPCA, DIRAS1, VIM, C1QC, PSD2, TMC4, EIF4A1, FCER1G, BPIFB2, FKBP10, RASD1, CCER2, TMEM179, CACNA2D2, ADAMDEC1, PLG, AFM, TTC29, SIGLEC12, CD2, IL27, SIRPB2, PRSS56, SIRPB1, BTG2, DEGS2, KLRC4-KLRK1, IL12RB1, COL17A1, PRND, CILP2, CKAP2L, BRINP2, FAM167A, ERMN, KLK7, NOD2, SPN, SPATA21, P2RX7, ALPI, CACNG8, CALY, HSPB7, SLCO1C1, KCNK9, KRTAP17-1, ESRP1, SNX20, ORM2, PAQR6, CTHRC1, CYP27B1, TBC1D3E, UTS2, SYT7, GBX2, KRT40, DGKD, AADACL4, RTP5, B4GALNT3, PHKA2, DDN, CRP, SLC30A10, ST8SIA3, SLC6A1, AQP8, ARL4D, NKX2-2, ALX1, RALYL, PCSK6, C5orf46, SLC1A3, GOLGA7B, OTP, GRM8, RBM46, RETN, CRIPTO, CALHM6, REG3A, IGLL5, TUBA3E, ELSPBP1, WNT9B, INHBB, GRIK5, HOXA13, TNFSF11, SAP30, FCRL4, REG1A, ZPBP, VAT1L, VWA2, ADGRF1, LGI2, STH, LZTS3, C11orf21, WNT7A, SHOX, CPAMD8, IL36RN, CDH8, CDH4, APOC1, CD3G, CYP4F2, FOLR3, NOS1, H2BW2, UBASH3A, SLC35G3, EDA2R, ITLN2, ADH1A, LRRTM1, LHFPL5, VWCE, OR9Q1, SLC45A2, ACY1, GLOD5, SLC13A2, MAP7D2, ADAM18, BIRC5, KRTAP5-10, CD1D, ATP10B, CFAP95, YPEL4, HS3ST5, RPE65, LRRN2, RIPPLY1, NR1I3, RNASET2, RTP2, JAKMIP1, CSF3, SGCZ, GAD2, CABP2, NLGN1, CLMB, H2BC13, CCDC141, MAGEE2, SPP2, S100A2, MSH5, TRIM63, UNC13D, MAGEC2, GLDN, HTR3B, RNASE3, BCAN, PYDC1, KRT33B, EPGN, ETV7, KERA, FAM153A, FCRL6, GP2, MMP3, PPP1R36, HS3ST6, TNFRSF4, SCARB1, NCR1, PIPOX, RNF43, C1QL2, SLC28A2, SLC7A14, POU5F2, SLC17A4, NBPF4, DEPDC1, NXPH2, CD247, RBM11, ADAMTSL4, ASB15, ADH7, TUBA3C, TMPRSS9, CLEC5A, P2RY1, SLC2A14, TNIP3, ESRRG, SLC29A4, GSTM3, SLC6A19, ACTL6B, TBC1D3L, WNK4, CXCL11, IL21R, EPCAM, ALOX15B, CLCNKB, TRIM75, GLYATL1B, C1orf116, NOL3, SLC1A6, GTSE1, CSPG4, CRACR2A, KRT25, FRG2B, PNPLA5, PLA2G3, LMO3, ADAMTS19, DPT, CLEC3A, CCNP, EGLN3, PPDPFL, CTAGE6, TBX5, MBL2, WFDC10B, PRDM14, ADA, RGS1, ADH4, KCNE4, EGF, FCGR3A, TCF24, CD52, DEFB132, LRAT, CDK18, SYT8, HMHB1, GPR18, SH2D1A, IGFN1, LGALS1, GZMA, PLAU, NTRK2, CDH16, OR56B1, CPB2, CCDC78, ITGB2, OVCH2, AXDND1, GAPT, PLA2R1, SLC5A1, SLC38A8, ITIH4, LTB4R2, KRT24, GJC1, LSP1, DACH1, ZNF488, APOC3, TBL1Y, CTAGE9, BHLHA15, NR5A1, PTCHD3, PRSS22, MS4A4E, MGAT4C, BTNL9, EBI3, KIF4B, CP, BMP7, LY6H, GSG1L2, AICDA, TFAP2A, MYO3B, GPR12, PFN3, ANK1, CD36, RNASE10, DQX1, CALCA, OLFM3, CXCL5, RLBP1, H2AC14, SORCS1, UGT1A5, CDH18, MRAP2, XCL2, PDIA2, ATP8B3, PFKFB4, CSN3, TENT5D, ATP6V1B1, GALNT3, MUC13, APOBEC3C, CAPN11, BRDT, MCAM, IFNL1, CGN, CHST13, C14orf180, TMEM174, BICDL1, MOXD1, DNTT, SRGAP3, SLC10A1, DAND5, ARID3C, CST7, CD3E, KLHL13, IL20RB, SLX1B, PRAME, TNNI1, TMEM196, NETO1, LY9, CTSV, SLC16A5, PCP4, ITGB6, LTA, PCDHGC5, HCK, CLDN11, LAX1, FREM1, CLEC1B, CNTNAP5, TMC1, CSTA, TNFSF13B, CD37, HEATR9, KRT81, FMNL1, KCTD8, KCNK10, SNCB, SIGLECL1, CES4A, BHLHE41, MATCAP1, CLVS2, ABHD17C, IBSP, MUC15, NMUR2, MAP3K7CL, PRSS38, KIAA1210, MARCO, SLC14A2, BTN3A2, BEST4, UNC5A, DPEP1, GIP, PLPP4, SCNN1D, SEMG1, AGR2, SFTA2, C2orf92, KRT78, ASPNAT, SSTR5, RUFY4, RAC2, SFTPC, HCST, ABAT, AMZ1, RAD54L, CA8, LHCGR, YJEFN3, TBC1D10C, MXD3, PCLAF, AHNAK2, GATM, KCNMB2, ACSL6, CCL20, RASSF2, STAC3, CCDC197, HLX, ACKR5, LGR5, TAGLN3, MROH9, ST8SIA4, SFRP1, LILRB4, RHOH, GAL3ST1, KLK5, SDS, CNGA1, SPINK7, STEAP1B, CCDC144A, ZNF98, HECW1, ZNF80, PKP1, TLCD3B, PRIMA1, AIF1L, TUBA3D, NDC80, NGF, PPEF1, SULT2B1, DLGAP2, MTCL1, TSGA10IP, PMFBP1, MYEOV, MAGEB1, CXCL17, HAO2, CHAT, GMPR, TAS2R50, GJA3, CCL18, AGMAT, C7orf33, KLK12, HSD17B3, AKR1B10, ADCY8, SLC12A1, TRPV6, TMEM225, FAM111B, PLXNB3, C1QA, LHX2, PERM1, LINGO3, BRINP3, GPR35, FASLG, COBLL1, XAGE2, PROM2, RELT, C1QB, LRRC39, AP1M2, OBP2B, HOXB1, LYPD6B, KCNJ12, KCNMA1, FXYD4, STRC, NIPAL1, PLP1, SIRPG, PLK5, VSIG1, ADD2, TP73, CXorf65, TLX3, F13B, ALDOB, KCNU1, MMP9, CD6, GATA4, TIMP1, CPA6, CYP4F3, HJURP, SIAH3, CAMK2A, SLC47A2, SAPCD1, TRPM6, SLFN13, HHATL, SLC6A3, SLC6A17, KIF20A, TNS4, RNF150, LIPH, SMIM31, MAPK8IP3, FMN2, CT45A10, TRPM5, LCP2, CEACAM20, MOG, SIRPD, NKPD1, LY86, SLC2A12, LIMD2, CDC50B, MAGEA6, GPR15LG, DPP6, H4C4, FGF20, PRDM16, DCSTAMP
